Paper: PMC11089003 (part 4 of 10)
Source: Rummagene, which extracts columns of genes from supplementary tables. Genes are given as human symbols even where the study used another organism, and not in the table's order.

Column: 41593_2024_1600_MOESM4_ESM.xlsx-overlap_mouse-all
Genes (1465): SCARB1 DLG5 GNG12 ALDH2 RPL6 MADCAM1 SELENOW HSD17B12 CD69 SEC14L2 C17orf67 COLEC12 MZT2B NUPR1 ARPC1B GALC SREBF2 TMEM14C ANXA5 S100A13 RPL27A PRKG1 CYCS PLXDC2 ANTXR2 FUT7 DNAJC15 ADAM9 NEXN SNAP47 FABP3 ACSL1 PLXNC1 EMC10 NRP1 GYPC ATF7 DTX3 CD300LB HLA-DOA NACA CHPT1 S100A11 NAMPT CD274 LRRTM3 ENPP1 C4A SLC1A2 DHRS3 IMPA2 STIM2 IL18BP JUND CLN3 KLHDC8B BNIP3 PSMA7 CHST3 FANCA ADAR UGCG ELOVL7 TUBA1B SCIMP SLC16A3 HVCN1 COL4A1 RPS9 RPS18 CD163 CD72 MITF FUOM MED28 DACT1 PROCR MAMDC2 CORO1C TMEM163 ANKRD37 CHST2 MAFF RPS12 PRDX4 EIF3E SIGLEC1 TMCC2 TPP1 CTDNEP1 UPP2 TXNDC16 CD300LF OPTN ASB11 ELOC OAS2 DKK2 DDRGK1 SAMD9L NUS1 TSPAN17 PDPN FNIP2 PLIN2 RPL18 HLA-DQB1 STK11IP ZYX VEGFB ITM2B ABI3BP CFD AK4 WDR12 LLGL2 PTGES APBB2 BIK TEKTIP1 CPNE3 GLA BCAR3 PCDHB15 KIDINS220 CP PPP1R14B CD37 ATP2A1 PPP1R15A RPL29 CYBB ACTB STAT1 TNFSF8 CDK1 SLC1A5 PGGHG RPS19 RPL27 SPCS1 HLA-DRB1 SLC25A3 CHIC1 SNRPD1 MEOX1 C8orf76 LIMS1 MCL1 CSF2RA LRRC8D ZBP1 CADM1 SP140 PSD CYSTM1 ITGAX PON3 MANSC1 ALAS1 SLC23A2 LMNB1 ABCC5 GLMP RPL36A CEP43 KLF6 TXNRD1 NFE2L2 PLGRKT RPL31 PMP22 SND1 EGR1 COMMD6 ARAP2 TGFB1I1 COTL1 PRUNE2 NES C1QB DPM3 MTMR2 ARHGEF7 CD63 RASGRP3 SEC61B ABHD12 CS LGALS3 ATP6V0D1 RAB13 ASCL4 MX1 VKORC1 PPFIA4 SGK1 PLAU RGS1 MOCOS GADD45A CHI3L1 VDAC2 FARP1 SDF4 IER2 COX5A ASPH PHB1 ENPP2 IMPDH1 CIITA EIF3F RPS7 KCNQ3 SELENOM EIF3H SMS HACD2 LRPAP1 LYSET GET3 SOWAHC LYPLAL1 FGR GLRX GTPBP6 GLB1 CHST12 PLXND1 ATP5MG TMEM147 RPL23 IFNAR1 MT1F ATP10A IRGC NAALAD2 TAGLN2 DHRS7 ACER3 UBL5 MSMO1 RPS27 MPEG1 BOLA2 INF2 DDX31 RCBTB2 NFKB1 DUSP1 PLAAT3 TFRC PRDX6 CXCL14 GABARAP MAFB CYBA FAM110D BCL2A1 CNDP2 HPF1 ATP13A1 NME1 PGAM1 AZIN1 PRKAR1A ASAP1 PHLDA3 DDX21 FCGR2C CD48 GSDME IRAK1BP1 CCNI SUN2 SLC39A2 HSPE1 FLT1 SCAND1 PFKFB3 DDOST ACTR3 RPS13 COLGALT1 RPL39 IL1B YBX3 SRGN ASS1 COX7B KBTBD11 VPS16 RPS15 SLC25A25 SHCBP1L RPL8 PSMB6 GBP6 ZC2HC1A IRAK3 ANKH PTPRM ATP5PF CREG1 RRAGD UQCR10 ABCF1 ATP5MC2 NTNG2 GINS1 MYO9B LYZL4 PTCRA COX7A2L AKAP5 CIART RPS20 RPS26 TRPM1 TNFSF9 SSR4 GALNT9 JAG1 ARRDC4 MSR1 IL1R1 RPLP2 CREB3L1 SYT8 LPL ERP29 ADI1 NDUFB11 APLP2 IRF8 MS4A6A APOC1 FNDC4 FABP5 CDC42EP3 RNF150 FKBP1B ARNT2 PIGN ANKRD55 TMEM178A NCBP2AS2 ZNF395 SP110 NPC2 RTP4 GFAP TMEM51 ACACA TREM2 NLRC3 CMYA5 GGCT CEP19 ADORA1 RAPGEF2 SGPL1 ADAMTS1 CHIT1 NOP58 SLC15A3 LY86 RPL35A GADD45B ARHGAP15 BAX RPS3A PHLDA1 LEPROTL1 RPL10A IL18RAP KIF1A RAB11FIP4 DUSP8 PGRMC1 DOK2 FN1 TMSB10 TMEM52B EML2 TECR PITRM1 BRI3 POGK CCL8 ATP6V1C1 KLHL6 EFR3A TYROBP PLEKHM2 CNPY2 HNRNPA1 GRINA MAP1LC3A MPP1 ELOVL5 ATP5MF PSMB1 RNASET2 GPR65 STX7 KCNJ2 TGOLN2 BLTP2 EIF2A RASGRF1 HEXB PDCD1 MT2A FXYD6 PHLDB1 INSIG1 APOE OLR1 PPIF ARL5A STXBP2 SERP1 DNAJB14 MAP4K1 GOLGA3 TTYH2 ARPC3 MT1M USE1 C11orf96 HSPA12A TMEM107 DENND2D VAT1 SOAT1 ST14 HLA-DRB5 HSPA8 ACOT1 IFIT3 FMNL2 IL2RG NEDD8 GPNMB M6PR NAP1L1 PRR15 ATP6V0E1 PRICKLE1 DRAM1 RTCB FDPS CST7 COPS9 GUSB FGD6 RXRG CD68 HIGD2A CD44 HLA-DOB RAMP1 ST6GAL1 ATN1 HSPD1 FAM50A ACHE SCP2 GALNT1 SLC4A3 NPL ATP6V0D2 PDE8A EPHX1 TMEM176B HGF MIF GLIPR1 LRGUK PRR33 RELL1 UBA52 TEC GNS COPRS COXFA4 SYNJ2 CD58 COPS6 BAMBI TOR3A HPSE MYO5A RPL26 RHEB BSCL2 DLGAP5 FBXW4 SLC1A3 RPL7 YBX1 IFT43 NSMCE4A CCL3L1 SOAT2 IRAK2 RPL32 SH3KBP1 ENO1 BCL6 NPM1 TPI1 RACK1 FTL TJP3 NIBAN1 RPL5 PKIB FCGR3A SNF8 SEC61G DPP7 HSP90AB1 ATP5F1B GFUS LAG3 TMSB4Y PGLS RPS27L HLA-DRA RPL15 ADGB AGPAT4 CD84 RGS16 GAS6 FERMT3 CCL3 SPEG NDUFB5 CXCR4 SEL1L3 MRPL27 LGALS1 RASL11A BIRC5 ANKRD16 S100A4 TMEM176A ARL11 EDN1 LSP1 G0S2 TMEM144 EEF1A1 ABCA1 NME2 CLEC1A CCRL2 PLD3 CIB2 EFR3B CRYZ C1GALT1C1 PSAP HELZ2 ARHGDIA SH3BGRL SYT17 CXCL16 CDCA8 EVI2A STX3 RPL36 SIVA1 PTDSS1 CCL3L3 ARMC2 EIF1AX IGSF9 NICOL1 TSPO STX4 NCAPG2 CD34 NIBAN2 EIF5A CSTB PDGFA CHST1 CRIP1 FBLIM1 MCM5 NPTN LDHB HIF1A ADCK5 ATP6V1A LGMN TGFBR1 LGALS3BP SNRPD2 PRELID1 TIGD4 KYNU RPS29 P3H4 RGS3 DLD IDI1 SLC25A5 CFL1 POLR2L EEF2 VPS13C ANXA2 IGFBP6 VIM RPL22 RPSA ZDHHC21 RPL37A RASGEF1B PRDM1 GCNT2 YIPF7 GSTO1 ATP5F1E PDGFC SLFN5 FRRS1 MBLAC2 LAP3 CXCL10 TNIP2 TRPC4 NLRC5 HPRT1 EDEM2 RASA4B SAP30BP HLA-DPA1 ALDOA CCT2 IL4I1 TNFSF13B CTNNA3 ITGB2 SLC25A39 GHITM TGIF1 ATP5F1D MFSD1 RNF149 UCK2 CLTA TMEM205 CLEC1B MT-ND4 GDE1 FKBP1A SCD TAPBP PPP1R11 CLIC1 PLPP1 AKR1A1 PCBP2 PLAUR YDJC ADAP1 RCBTB1 LDAF1 CYP4F3 ARL3 DHX32 CTSL CSF1 DBI OSBPL8 ACTR3B IFI27L2 RPS3 CLCN7 TRPS1 PTGER4 HM13 CHCHD10 DHCR7 GRAMD2B CRLF2 ATP6AP1 LAT2 SMCO4 ATOX1 COX17 HLA-B PDXK RAN UBXN1 RPL13A ADK TOMM7 GPX4 GINS2 CAPN1 UCP2 GPX1 GCH1 ILDR2 PLEK SNRPB MOSPD2 PDHB MRGPRE PNO1 BEX3 SARDH APOC4 RNASEK PTPN6 TIGAR FXN TMEM256 IFI30 RNASE1 SLC31A2 RPL13 PSMB8 PTMS CSF3R ACTG1 GALNT3 HECTD2 EFNA5 PPARG UBE3B HSPA4L C3 IQGAP2 PCNA PSAT1 IER5L CCL7 CMTM3 SLC25A4 GSAP RPL23A RAB11FIP5 IFITM3 MNDA ATP5MC3 TGFBR2 TEP1 RRAS LAMTOR5 ITGAL PLBD2 EBPL EEF1D GBA1 RPS16 PLTP ARHGAP10 PLEKHM3 RPL19 UQCR11 TSC22D1 SERPINE2 RPS2 ZFYVE21 SLC41A2 IMMT RELB FAU CHAF1B ST13 NUCB1 TNFSF15 GAS2L3 SERBP1 EIF3I RPL28 PGAM5 RPLP0 PPIB RAB27A CLIP2 NEK6 HLA-DMA LGI2 CTSA TPT1 JUN RAB42 LAMP1 RRP1 ATP6V0B SRI PTMA TMBIM4 RHEBL1 ATP5ME CD33 HLA-DMB RTN4 SOCS6 PPA1 NDUFB1 PTK2B ATP6V1G1 DPYS SH3BP2 TMSB4X LMBRD2 IFIT1B RPL11 AP1S2 BBLN C3AR1 ORMDL2 KDF1 NCEH1 ALCAM MYO1F FKBP2 PLSCR1 PLEKHA1 RPL21 UHRF1 NAGK CTSD ACADSB COX4I1 ATP5F1C RPL14 SLC38A10 RABAC1 FGF2 RPS4Y1 PHACTR1 RPL41 CSNK1G2 PADI2 CD83 GPI TBCD SNX3 ANXA3 BANF1 RPLP1 PSMG4 NEU1 IGSF8 COX5B RPS17 ID2 TKT GNPTG DGKD XDH TPD52 SAMSN1 P2RX4 RPS27A SDF2L1 RPL22L1 PPFIBP1 ADIPOR1 KCNA3 ITGAD ATF5 NDUFV3 CSPG4 RPL9 USP18 CXCL13 ECM1 S100A8 FUNDC2 CENPA IFI44 SQSTM1 DAD1 RPS24 SLC44A1 SLC2A6 POU2F2 UNG LILRA4 PTPRG SIRPA CYP4V2 DTNBP1 IGF1 GTF3C4 GHR CCL2 MFGE8 FTH1 CH25H JUNB RPL10 PPM1J CYTH3 NDUFA3 COX7A2 SLC11A1 B3GNT7 FAM107B PHPT1 ASPNAT PKM MGST3 VMP1 LYST OS9 IFT57 GLRX3 RPN2 MT-CO1 RPL38 HLA-C MED30 MFSD12 HARS2 CTSS BHLHE41 C1orf54 P2RY2 RAB3D GNPTAB HCST BCL2L2 USP30 ASB7 LILRA2 AP2S1 RFTN2 DGAT2 ZBTB42 RAB7A SERF2 TXNDC17 SLC2A1 S100A1 ATG7 CENPE EEF1G RAB7B HINT1 LGALS9 LDLR DYNLT1 CAPG SLC25A43 TNFAIP2 HCFC1R1 AXL IQGAP1 ASNS HMGN3 ABCA2 METRNL ACAA2 IFIT2 PGAP1 OAS1 SCPEP1 SSH1 IGF2R EMP3 LITAF CPD SOCS2 IFI6 EPRS1 CD74 SACS ARHGAP26 ACOT9 PRKCZ PGK1 S1PR1 PTPRC LOX RBM3 THBS1 RAP2B KLRB1 NPNT ATP6V1B2 NFKBIA UQCRH SQLE CYTIP MILR1 POMP SYNGR1 ST8SIA6 ATP5MK GRN RPL3 RPL7A TMBIM1 ATP11C SNX1 NAA50 NEDD9 MMP12 NDUFB2 SWI5 RAP2A TMEM184B EIF3B VEGFA SDC3 RPL24 RPL34 ATP6V0C TRIM32 CEBPA RPS6 COX6C DYNLL1 SNRPG HBEGF CTSE CXCL8 NDUFA13 BAG1 RTTN BID PERP NSMCE1 ABCA3 ATP6V0E2 NAAA SULF2 RPS8 NFKB2 IDH1 SHISA5 SDCBP KCNMA1 DPY19L4 EIF1 PLXNA2 C19orf53 FOSB SAT1 LRRC8C POLR2G SNCA FOS SLAMF7 CD52 TNFAIP3 RRAGC FGL2 PEPD DNASE2 B2M GGA1 PTPN7 HSPB1 BCL2 CHMP6 TMED3 LAMP2 CPQ EPM2A DLL1 TLR2 PHF11 RPL35 CDK4 CD14 DCSTAMP COX6A2 TTR EIF4B VPS29 GOT1 C20orf144 CHST10 PPT1 APRT CUX1 UAP1L1 ROMO1 PTPN2 RPS6KC1 UQCRB TBCA SCIN EGR2 MEGF9 SOD1 GAPDH KLF2 TGFB2 WDHD1 NUCLEOLIN CRTAP NPHP1 PLP2 ECHS1 SHTN1 RPS11 BCL2L1 SLC37A2 ERC1 RGS11 PLEKHB2 CHI3L2 CALR RPS14 EGLN3 FYN GGH PITPNA GUK1 RAB5C TMEM160 DGKZ CITED4 JTB BTLA HLA-A TIMP2 CD200R1L SIRT2 ITGB1BP1 CCL4L2 MAN2B2 TRIB3 COX6A1 OST4 FUCA1 IL1A PCGF2 CCK NAGLU TMEM154 USP12 HSD17B14 HS3ST1 GNAS ECI2 TOX2 UBE2J1 RHOC TIMM9 FN3K ETV4 SYNPO PPIA TMEM208 TXN PEBP1 RAI14 SLC16A8 NAPA ARPC5 PYCR3 HSF4 PFKL GNG5 PLEC GK GPR137B ATP6V1F ANXA4 REPS2 SMIM3 USP5 H2AJ MYL6 GPX3 CCL15 ZC3H10 CTSH LY9 FAM20C TTF1 RPS10 CD5 MCUB BTG1 TMEM106A FGF1 FCGR1A SMDT1 CLIC4 TMEM101 PDCD5 URM1 MARVELD1 CCL4 RBX1 MS4A7 IL27RA ICAM1 EZR FCER1G CD9 PPDPF TRAK1 BLVRB NOL8 COA5 ABCD2 UQCRQ SPP1 RPS5 TRPM6 MAN1C1 BTF3 QPCT LDLRAD3 SHISA7 SOD2 PSME2 EIF3K FOLR2 PMAIP1 CTSZ ITM2C PEA15 WIPF3 CDKN1A ZC3H12D CPEB2 TIMP1 ATXN10 IFI27 CRAT CNN3 PTCHD1 NOP10 HIPK1 GAS7 PLEKHH2 CPM HMOX1 TLR1 ALKBH2 SLC25A6 RPS25 PACSIN1 LHFPL2 CALM1 RSAD2 MDFIC RENBP NUDC GARRE1 RPL36AL AHNAK2 ADAM8 ERGIC3 GABRE EEF1B2 PRNP SCARB2 NDUFB9 CACNA1A ZNF692 CCL5 VCAM1 GPD2 NPR1 RHOQ ASB10 PLA2G7 XYLT1 CD22 APOC2 CHCHD2 COXFA4L3 AGPAT2 BST2 ATP1B3 MPDZ ATP1A3 LILRB4 ISG15 PGD ASAH1 GEM MDK KIAA1217 RASSF3 AGA SH3PXD2B BRI3BP DGKE IKBIP NDUFC1 TNS3 SNRPF CD59 CEBPD AIG1 ELOB RAB11FIP1 CCDC88A NENF C19orf38 ITGA4 SOX5 LAGE3 GABARAPL1 MGLL STARD4 ADARB1 SLC35E4 RPS28 OR5V1 LSM4 TCAP AMDHD2 NSA2 IL12RB2 COX6B1 CTSC NCSTN CD151 KCNJ5 BLOC1S2 SLC43A3 RPL37 OAZ1 ATP1A1 RPS21 LDHA NAA20 ZMYND15 DNA2 PRDX5 RPL30 ARID5B LIPA CCNY MCRIP2 TMEM123 TYMP PSME1 DHRS9 CLCC1 GPR84 CREB3L2 LYZ CDK18 SH3BGR GLTP JUP IL1RN FXYD5 MTHFS CARD11 ARHGAP24 SH3BGRL3 HCAR3 NFKBIZ BSG ATP5PD AKAP1 TFPI PRDX1 OR5AN1 RPL4 FIS1 DGKQ OXCT1 NDUFA2 CLEC7A COPA SERPINE1 NDUFA1 PFDN5 HSP90AA1 DRC9 S100A9 ABRACL PRR5L GAA CCAR1 RFTN1 CYP51A1 RPL12 CPEB1 SMIM14 AKIRIN2 CTSB MAGED1 PPIAL4G LRRC39 MTHFD2 BAIAP2L2 RGCC MYO1E ATRN NDUFS5 AKR1B1 ST3GAL1 NCK2 ERO1B RPS4X RPS23 KLHL38 KIAA0513 NBL1 ASL TIMM13 CHST11 MKRN2 RPL18A ZFP36 ATP6AP2 GM2A CD180 STAU2 CUTA NDUFS6 GLDN PCP4 CRYAB HLA-DPB1 PEDS1 LMO2 KCNH2 EBI3 EIF4EBP1 ALKBH7 FAM174A DEGS1 TUBA4A ABCB1 ADSS1 DAAM1 LY96 EIF4A1 PRKCB SLAMF9 COX8A ATF3 SEC11A RPS15A CLIP1 TCEAL9 PFN1 COX7C ELL2 GSN PIANP OLFM4 MASP1 BHLHE40 CD36 CYB5R1 LMNA

Column: 41593_2024_1600_MOESM4_ESM.xlsx-overlap_mouse-KerenShaul
Genes (600): FXYD6 CD52 PADI2 RPL24 PSME2 HLA-DOB ADAM9 UQCRQ C11orf96 HVCN1 TAGLN2 IL4I1 ITM2C GLIPR1 ATP6V1C1 SH3KBP1 COX7A2 LSP1 ATP6V1G1 SIVA1 RPL10A NENF SERPINE2 CTSZ LAMP2 BAIAP2L2 RPL35 RPS15A PTMA PLEK APRT COX7C ASL DGKQ GLTP RPL12 SND1 ATP5PF ACADSB GDE1 TSPO GPR65 PLEKHA1 CD63 AXL MAGED1 MRPL27 SNF8 LGI2 NDUFB5 CYBA DTNBP1 ELOVL5 NPTN POGK PGK1 FCGR2C ATP6V0B CREG1 GLB1 MIF NUCB1 CXCL16 NDUFB9 RAP2B MFGE8 LAG3 TIMM13 PLBD2 CNPY2 TMCC2 ENPP2 ZNF692 IFNAR1 PITRM1 CD22 IGSF8 GOLGA3 KLHL6 PRDX1 STIM2 COX8A CTSS SAP30BP RAB11FIP5 BANF1 GRINA RPS17 FCGR3A EPRS1 CLN3 RPS28 PFKFB3 TLR2 VPS16 PDHB MYO1F PLEKHM2 CPEB2 FRRS1 ERO1B CCNY VPS13C ARAP2 SWI5 EFR3A ARPC3 TMED3 EIF3E ENPP1 CDCA8 NSMCE4A BSCL2 PIGN PLD3 TYROBP CAPG NAP1L1 NDUFS6 SPP1 GGH DNAJB14 ATP6V0C HCFC1R1 TMEM101 HIPK1 RPN2 ATP13A1 CHPT1 CTDNEP1 ADARB1 CCDC88A APLP2 PSMG4 DHRS3 FTL KIDINS220 MT1F NME2 PFDN5 ATP11C UQCR10 PSME1 ABCA3 CDK4 MAMDC2 RPLP2 ASAP1 CRIP1 LAT2 CYP4V2 EEF1B2 NPM1 CMTM3 GARRE1 SLC44A1 AGA CRAT ZDHHC21 ARL11 TIMM9 OXCT1 COL4A1 HINT1 CREB3L2 VDAC2 POLR2G ATRN CORO1C PPIB NFE2L2 MFSD1 COTL1 FUCA1 NRP1 DDRGK1 BST2 UQCRH FAM174A HLA-DQB1 EIF3H RPL37A PTK2B DPM3 C20orf144 CPD PRDX5 PKIB ATP6V1F SCP2 GAA PLIN2 SLC11A1 VKORC1 NPNT SSR4 LITAF ST14 EIF3B ATXN10 ITM2B APOE RPS19 RPS26 FCER1G AZIN1 ANKH IKBIP EIF3I TEP1 CLEC7A RHOC CPNE3 CSF3R M6PR NPC2 NOL8 DHX32 ATF3 STAU2 TNFAIP3 PEA15 CRTAP RPL4 UBE3B CEBPA RPL13 CCL4 LHFPL2 LRPAP1 DBI ZFYVE21 TAPBP GTF3C4 RASSF3 URM1 NAGLU DEGS1 CCL7 CST7 SOD1 USP12 COX7B MBLAC2 TMEM123 TPD52 PRDM1 RPL22 ACACA GRAMD2B RPL18A EGR2 CLCN7 COX4I1 CCRL2 NLRC5 ZC3H10 FAU TMEM176A NCEH1 PSAT1 FGL2 HARS2 SCAND1 PMP22 ITGB2 RAMP1 RPS18 RABAC1 PCP4 DAD1 HIF1A RPL37 RPS11 CHST11 SLC15A3 TPT1 DHCR7 CTSH STX7 EBPL LDHA MNDA SNRPD1 CS AGPAT2 RPS6KC1 RPL23 CTSD DAAM1 EIF5A RPL7 TECR ASB7 DLD CNDP2 BCL2 CSNK1G2 GNG12 ASPNAT GUSB CUTA RPS3 ABCD2 SH3BGRL3 RPS8 USE1 ABCF1 EIF3F TMEM106A SSH1 SLC25A25 CD9 COX7A2L TREM2 SDF4 PRDX4 SP110 SNX1 CUX1 RPL38 CSF1 ARHGDIA LEPROTL1 SDCBP SPEG C8orf76 CADM1 GBA1 MPEG1 RNASEK NDUFB11 TFPI GPI COX6A1 SNX3 NCSTN ATP5MF PLXDC2 EIF2A OST4 CD151 PITPNA CD84 CD48 RPS10 RPS9 RPLP1 THBS1 ARL5A RPL35A CH25H NCBP2AS2 PPP1R11 RNF149 TXNDC16 PPFIA4 S1PR1 EIF4EBP1 DGKZ NAMPT ITGAX ECI2 ST6GAL1 ATP6V1A BAG1 EIF4B RPS14 ATP6V0D1 MKRN2 BIRC5 CHMP6 LIPA SOAT1 ARRDC4 PGAM5 ADCK5 SOCS6 PRKCB TNIP2 TMEM14C PTPRM CCT2 PSAP GM2A ECHS1 CD83 PRDX6 TGFBR2 RPL32 CRYZ ATP6V0E1 BLTP2 RRAGC SLC25A3 PEDS1 RPS21 GLRX3 AIG1 CD180 PGRMC1 SCD TMEM154 TRIM32 COPA KCNJ2 ERGIC3 RPL6 ACHE PTDSS1 TMBIM4 PLEKHM3 SREBF2 SULF2 HSD17B12 SNAP47 SNRPB EDEM2 B2M NDUFA3 COX6C BCL2A1 SRGN GALC RPS4X WDR12 OSBPL8 ARHGEF7 LDAF1 CLIP1 COPS6 USP5 TOMM7 LRRC8D MYO1E GNPTAB ATP1B3 EEF1G SLC16A3 CHST1 RNASET2 COX6A2 COX5A DNASE2 COX6B1 TTR SDF2L1 RNF150 DDOST PTPRC NOP58 PCNA PNO1 CTSA ATP5PD CYBB SLC25A5 LPL MTMR2 EIF1AX TMEM208 IMMT ITGB1BP1 CD34 CSTB CSF2RA UBL5 IDH1 CCL3 RAB5C SCARB2 NME1 DDX31 ACER3 RPL39 TMEM184B LYZL4 RPL13A GRN ADAR ANKRD16 CDC42EP3 GTPBP6 TBCD RRAS HLA-DMA SHISA5 EIF3K USP30 CLIP2 GALNT3 ARPC5 UPP2 TXNDC17 GPNMB NIBAN1 CCL15 ST8SIA6 IGF1 CLCC1 ATP5F1E ARPC1B ZBP1 RPL30 SLAMF9 UCP2 PGLS GABARAP CRLF2 RPS16 TMSB4Y GNS ARL3 ALDOA PYCR3 NDUFA13 ANXA3 SLC1A2 IL1B TNS3 POMP RAP2A MED30 ATOX1 RCBTB2 SLC23A2 EEF2 IFIT1B DNAJC15 LGALS3BP ILDR2 LMBRD2 NDUFV3 GET3 SDC3 NDUFA2 KIAA1217 TPI1 MOSPD2 ASB10 UQCR11 OS9 NAALAD2 FUNDC2 IFIT2 TMBIM1 RPS27L TXN RTP4 RHEB EEF1D ATF7 ABHD12 RENBP NUS1 GNAS ORMDL2 MED28 LAMP1 PPT1 SLC25A39 UBXN1 CD37 MTHFS APBB2 LYZ PON3 RPS5 JTB SYNGR1 C3AR1 BOLA2 ATP5F1D DPP7 SCPEP1 ATN1 ATP5ME NSMCE1 PCBP2 CD74 CIB2 MAN1C1 CCAR1 RAB27A GOT1 TMEM147 ABCA2 BSG CTSB NAPA VEGFB GFUS TPP1 FAM20C ELL2 TTF1 TIMP2 RCBTB1 AP2S1 CTSC

Column: 41593_2024_1600_MOESM4_ESM.xlsx-overlap_mouse-SalaFrigerio
Genes (939): ATP6V1B2 CD300LF FOLR2 ADAM8 PLEKHM2 CH25H LRRTM3 OR5V1 RPL11 ETV4 CRIP1 XYLT1 MS4A7 C11orf96 IFT57 PLTP ARHGAP10 EGLN3 AIG1 RPL37 CTSZ TYROBP TPD52 ALKBH2 KCNJ2 CADM1 SOWAHC EIF3K PLGRKT VPS29 S1PR1 RPL23 RPS10 HSP90AB1 PCGF2 NAA20 ALAS1 RSAD2 CCL3 COTL1 ASPH MNDA APBB2 NUDC CPEB2 GCH1 RENBP TMEM256 RPL41 BAMBI BHLHE40 NDUFC1 FGD6 HCST C1QB INSIG1 ITGAD COPA LMNB1 PLEC RPL6 RGS3 MILR1 SRI MSMO1 AXL NDUFA3 SLC2A1 ALDOA TMEM184B CMTM3 YDJC C17orf67 GPI PLEK TXNDC17 C3 NUCB1 UBXN1 NCAPG2 CD34 ACTR3 IGSF8 ARPC5 SDF2L1 SH3BGRL3 CIITA TXN PLEKHB2 BRI3BP LPL FKBP2 C1orf54 ATP5F1C IMPA2 DBI RPL4 NFKBIZ USP12 ABCD2 SARDH HSPA4L PFKFB3 IL12RB2 COLGALT1 CHCHD2 TGFBR2 IFT43 ATP5F1E PTPN7 SEL1L3 GLMP TREM2 MEOX1 ARPC1B COPS9 MMP12 SLC15A3 QPCT ECHS1 CSPG4 TRIB3 NME2 OAS1 EPHX1 ATP1B3 TIGAR ITGAX PRICKLE1 CD48 PSMB8 CIART VIM KBTBD11 TSC22D1 TMEM106A OS9 ATP6V1G1 MFSD12 SLC4A3 BEX3 LSP1 CREB3L1 TMBIM1 UCP2 RGS11 RAB11FIP5 IFIT1B SLC25A43 ARHGAP15 ANXA2 SDC3 FCGR2C PCNA PPT1 TNFSF13B CTSD KYNU SLAMF9 SLC41A2 MCM5 TSPO ROMO1 ADAMTS1 FYN SERPINE2 ECM1 FKBP1B SACS MT1F LGALS3 SOAT1 NAP1L1 CTNNA3 CXCR4 FLT1 TLR2 KDF1 CXCL14 ARRDC4 SRGN ACACA SLC11A1 DGKZ MIF PRDX1 GPR137B PRKCZ LLGL2 VEGFA ATP6AP1 SAT1 PSAT1 SLC1A5 RGS16 TMBIM4 ST14 SH3BGR HS3ST1 EPM2A FXYD6 EVI2A RPS2 DNA2 EML2 KLHL6 ERP29 MED28 RPL22L1 SLC25A3 GNG12 RRP1 USP18 CPEB1 CYBB RASA4B DLG5 PSD DENND2D GAS7 SLC2A6 PGLS BRI3 RPS16 GINS1 TRPC4 TCAP SYT8 CTSB AMDHD2 TRPM6 ASCL4 TGFB1I1 CYBA BCL6 RACK1 CYP4F3 SH3BP2 PLAUR NEU1 CHST12 DTX3 ATOX1 GNPTG HLA-DOB CPQ ISG15 RPS12 SYNGR1 CXCL16 PRDX6 PSME2 PPFIBP1 SLC23A2 HACD2 CSF1 FAM20C NDUFA13 CRYAB ARHGAP26 CD52 GLIPR1 IL2RG HELZ2 CCL15 MSR1 SLC43A3 SUN2 GAS2L3 ERGIC3 ATF5 VAT1 DNASE2 ATP6V0E2 RPS3 GBP6 EIF3H CSF2RA PRKG1 XDH TMEM123 LAT2 EZR STX3 PRNP ANKRD37 TLR1 HLA-B MEGF9 TMEM160 IFI44 SMIM3 PLD3 IL18RAP RPS21 COLEC12 MYL6 CAPG CCL5 STARD4 C20orf144 LDLRAD3 ADAR GPNMB FUT7 BCL2L2 SHISA7 RPL23A JUP PTGES FANCA SOCS6 CLEC1A CAPN1 HLA-DMA GUSB C1GALT1C1 GPX3 MITF ANXA4 PSME1 CACNA1A RTCB TGIF1 CCK TJP3 CLCN7 ELL2 RPL29 ITM2C BCL2 PGGHG CNDP2 FUOM SELENOM NENF EEF1G IFIT3 TRPM1 ATP6V1F MCUB SCARB1 RPS4X PTPN6 DGAT2 ERC1 PSAP ITGB2 PRKAR1A SAMD9L ENO1 IL1B CD63 SHISA5 CD33 DHRS3 ADORA1 IL1RN RPS8 NIBAN2 SLC16A3 COX6A2 CREG1 SULF2 TNFSF8 SHCBP1L GOT1 SOX5 LGALS1 MYO1E NPM1 ADIPOR1 RPL12 FXN SEC14L2 PGK1 CP IGFBP6 PFKL MDK HGF DACT1 SREBF2 GNAS CYB5R1 ABHD12 NAGK HECTD2 RPL39 COX6A1 IL1R1 LSM4 RPL26 RAB7B GHR PDE8A ELOVL7 CEP43 PEA15 PMAIP1 RPLP1 SAMSN1 FIS1 RPS13 UQCR11 PLIN2 GADD45A SH3PXD2B NPC2 PDCD1 LY86 NAAA CD84 P2RY2 GGCT GHITM NDUFB9 RFTN2 ARHGAP24 RHOC EGR1 METRNL GLTP RPL35 ADSS1 HSPA12A ANXA3 PLBD2 VCAM1 RAB11FIP1 FBLIM1 DAD1 CEP19 RPN2 TMED3 FDPS ZBP1 PDGFC S100A11 SLC35E4 COX8A NEDD9 COX7A2L PFDN5 NAALAD2 TKT NOP10 NACA MAN2B2 HINT1 PLXDC2 ATP5PF RAP2B CD72 RPL30 ANTXR2 CST7 RPL18A STK11IP CD36 DGKD CHCHD10 RASSF3 TOMM7 DUSP8 SLC25A4 RPS11 NCSTN NEXN NPTN IFITM3 GABRE ST3GAL1 PPFIA4 AKR1A1 RFTN1 SLAMF7 BAX OPTN UAP1L1 MANSC1 EEF1D EIF4A1 PERP GGH APOE SPEG TSPAN17 DLL1 ZC2HC1A HPSE GRINA IRAK3 MX1 OXCT1 APLP2 AGPAT4 REPS2 NAGLU ADAP1 NPHP1 DCSTAMP EIF3E FTL GALC LYZ SDF4 ACOT1 ENPP1 FAM110D LY9 RPS19 IFI27L2 IDI1 MT1M CHST2 PLEKHA1 TUBA4A STXBP2 IL27RA WDHD1 RPL22 MT-CO1 RPL15 SLC38A10 P2RX4 TMEM163 ZNF395 MFSD1 CD300LB UNG SCIMP DGKE DOK2 FBXW4 LYPLAL1 NFE2L2 RPL19 PLEKHH2 SLC39A2 CHST10 BAIAP2L2 FAM174A TOX2 FNDC4 PHLDB1 C4A SOCS2 PMP22 EIF5A GAA EMC10 VKORC1 ELOB ALDH2 RPL37A DPYS FGL2 APOC1 PLSCR1 GBA1 DPY19L4 HVCN1 ADGB CORO1C CTSS TIMP2 LIPA RPLP2 CHST3 SYNJ2 ACTR3B HSD17B12 SHTN1 DPP7 TMEM107 GPX1 MYO1F B2M ATP2A1 BBLN RPL10A RPS6 RAI14 COA5 BCAR3 RPS15A KIAA0513 TMEM178A EEF1B2 MARVELD1 ATP5F1D PPM1J NAA50 RPS7 SCPEP1 LMNA EFNA5 RPS27L PHLDA3 RPL13 IRAK1BP1 CARD11 DEGS1 COX5B AKAP5 STAT1 COX6C CDK18 GSAP NPR1 CD200R1L TPP1 HMOX1 CALM1 PRR15 FKBP1A PSMB6 BCL2L1 NDUFV3 BIK CRLF2 TTYH2 WIPF3 MYO5A ATP1A1 RELL1 FGR HCAR3 LAMP1 FGF1 IGF1 CNN3 TPT1 SELENOW PKM CTSH TRAK1 CENPA NTNG2 SQSTM1 KLF6 ZMYND15 HIF1A DHX32 COX4I1 ACOT9 PGD DLGAP5 LRPAP1 IER5L SLC16A8 RPL28 DRAM1 CD180 RHEBL1 MPEG1 TMEM176B NAPA SERP1 GEM GPX4 SLC37A2 FAU RPL7 RPS17 PLXND1 ARHGDIA OLR1 PTGER4 ATP1A3 UQCR10 PLAU BHLHE41 USE1 MAP1LC3A PKIB CLIP1 NLRC5 ZC3H12D MAFF SOAT2 SPCS1 CLEC7A BCL2A1 NDUFA2 RPS18 ATP10A MASP1 ITGAL SPP1 ATP6V0C NUCLEOLIN TOR3A UHRF1 CPD SIRT2 C3AR1 ABCB1 KLRB1 EGR2 ATXN10 CXCL13 ASB11 GSN GRN FN1 ASS1 ATP6V0E1 ASPNAT CTSA JAG1 NICOL1 RASGRF1 CYP4V2 CD44 GADD45B TMEM51 B3GNT7 RRAGD KCNQ3 HPRT1 MOCOS EFR3B IRGC NDUFA1 PTCHD1 UBL5 RPS14 ATP5F1B THBS1 PSMB1 BST2 BNIP3 PGAM1 PLXNA2 PRR5L CCL2 NRP1 ASNS CD83 SGPL1 RPL35A RAB11FIP4 SSR4 CD22 PHF11 COX7A2 SWI5 PACSIN1 GLA LAMP2 SNRPG TBCA GALNT9 IGSF9 TNIP2 HLA-DOA ATP6V1C1 IRF8 C19orf38 SMIM14 IMPDH1 KCNH2 ARNT2 CSTB PHLDA1 RPL27 BTLA RPS28 KIAA1217 MAP4K1 ATF3 UCK2 PLP2 DRC9 PRELID1 LRRC8C RPS5 ADI1 H2AJ TAPBP SQLE HMGN3 IQGAP1 RAMP1 TMEM176A PPIAL4G ITGA4 CD9 RXRG RPL38 LDLR CENPE OAS2 CD5 TRPS1 DDX31 IGF2R KLHL38 M6PR COX7B NBL1 FABP3 YIPF7 UQCRH SYNPO MADCAM1 RPS23 OLFM4 GSTO1 VPS13C CD14 AHNAK2 KIF1A GINS2 TPI1 PTPRC LGALS3BP TNFSF9 IL18BP INF2 PTMA GAPDH AKAP1 MAMDC2 S100A1 GLB1 PLPP1 HLA-DQB1 MYO9B HSF4 MDFIC HPF1 RPL18 AK4 DNAJB14 CTSE GNS ZBTB42 ST8SIA6 P3H4 RPL3 MAGED1 CYTIP FGF2 CITED4 LYST GK RPL36 CHIC1 ARL11 GPR65 FN3K NCEH1 SP140 TGFB2 GCNT2 SIGLEC1 ATP5PD DUSP1 SERPINE1 ALCAM DDOST GDE1 TEKTIP1 ATP6V1A TCEAL9 IRAK2 LRGUK ACER3 COX6B1 PRDX4 RPS27 EIF3F DKK2 FUCA1 NES PROCR RPS26 TMEM205 PRUNE2 RASL11A PCDHB15 RPS3A RPL32 LAG3 RPS9 FABP5 BOLA2 PGAP1 FNIP2 LDHA LITAF ABI3BP OR5AN1 RAB3D CTSC SH3BGRL CD74 GPD2 CD274 GFAP KCNA3 CCL4 PRR33 RABAC1 ANKRD55 CDK1 ANXA5 LGI2 CLEC1B CALR RAB7A CHAF1B ANKH ATP6V0D2 LOX PLXNC1 POMP GABARAP BSG EPRS1 TEC FCER1G SDCBP TGOLN2 ARMC2 NLRC3 PIANP CYP51A1 ASB10 G0S2 EEF2 APOC4 MRGPRE SLFN5 GM2A CLIC4

Column: 41593_2024_1600_MOESM5_ESM.xlsx-NLGFapoeKOvsNLGF-gene
Genes (1254): P2RY6 APOC1 CEBPZOS CD300A CD9 RPS28 ZRANB2 VDAC2 TMEM205 LTAP1 SELENBP1 VSIG4 OLFML3 BNIP3L SLC9A9 MNDA CALM1 AMD1 ISG15 ATP5PB S100A9 MTHFR CD86 C5AR1 NUDC ANKRD44 IFI27 COXFA4 FCGR2A CTSL ATP6V0B MYL12A HLA-DMA IFT74 TEX264 EID1 ALDH9A1 C14orf119 GPR65 GPR34 GP9 DNAJB9 CNPY2 RENBP ZMAT2 FKBP1A BIN1 RPL38 SAMSN1 NPM1 IWS1 CLIC1 LENG8 RNF13 ETS2 GNG5 KCNJ2 SH3KBP1 GHITM DERL2 RPL29 RAB14 DIAPH2 DERL3 SERPINA1 NSL1 SSR2 KLF2 PSMB7 ATP6AP2 MTPN CASP1 SUCNR1 SP100 CRNKL1 AGR2 NRBF2 CNDP2 XRCC6 NDUFA1 APPL2 SPATA13 HMGB1 RNASET2 RAD50 PUM3 EIF5 TPR CD4 AKR1A1 MRPS18C LTC4S CCL3 SPINT2 JUNB ITPR2 CD68 RAD23A HLA-B MERTK GPM6B ARPC3 KDELR1 GATM CORO1B FZD2 ICA1 MYDGF GPAA1 CSNK2B CDC123 P2RY12 NDUFV2 RPL7 SNU13 WDR83OS GPR183 ZNF24 UCP2 HSPA1B NDUFC1 TRAPPC1 TNFRSF1A PDIA3 RPL35 WDR74 PTTG1IP GOLGB1 ERLEC1 RHOG ARL6IP1 SELENOT CFAP97 CYC1 TXNDC12 ERP29 VAMP8 ATP5MF IRF2 RPA2 POLR2I ZNF148 LYVE1 SLC7A8 CTSD MAML2 RPL19 SERPINB6 HNRNPD TYROBP COPE LAMTOR5 CAPZA2 NIPBL PHF20 MMRN1 TRAM1 PHF3 TMEM154 AIG1 DNAJB11 SPATS2L CREG1 NARS1 GPRIN3 HLA-DQB1 LAMTOR1 NAA20 GAPDH ALG13 OTULINL IFI44L OS9 RPS15A MAFB GPATCH2L CD83 DCXR RPLP2 TUBB ZNF655 GNPDA1 PRKDC HNRNPF ATP6V0A1 RAP1B MRPL52 WIPF3 RBM22 SNRPB ATP6V1E1 ARRB2 VAPA PBRM1 LMAN1 SCP2 TM6SF1 PSMC5 SCAF11 ATRX RGS16 RSF1 PCM1 ZMAT3 LGALS3 ATP6V1G1 IFI6 NDUFAB1 ST13 HLA-DPB1 FRG1 APBB1IP TNFAIP2 PSMC1 EIF4A1 HLA-DRB5 TRMT10C GTF2B SARAF RNASE1 MANF MBNL1 UNC93B1 THRAP3 RPS27 NABP1 MRC1 IFNAR1 CPVL RPL32 ZNF680 TGOLN2 HLA-DRB1 IGF1 RER1 HTRA1 KDELR2 RPS27L TNFSF10 TMEM109 SLC29A1 NSA2 PDPN GABARAPL2 ADI1 ARPC1B PSMA4 AP2M1 RESF1 SRP72 H4C3 IL7R CALR GGA1 SPCS2 MRPS5 JUND ABCG1 ITGAX PRDX5 HERPUD1 CD164 SYF2 AUP1 GDI2 RTTN SELENOK EDF1 EIF1AY SORL1 MIS18BP1 MTUS1 C19orf38 ELOB PSMA1 MORF4L1 YIF1B H2AC18 GNA15 ZNF280D SERBP1 DDX3Y DAD1 PKIB SEC62 RHOB SET ATP5PD ANKRD12 BST2 ATP5PF WLS REL TLR7 SAT1 CD69 SKP1 C1QBP ARHGAP24 HSPA1A CAP1 PNRC1 RPL31 TOMM7 EIF3L VMO1 BROX HNRNPU CTSS SYT6 GM2A PLD3 DDX24 TM2D2 PSMB3 EIF3G SUPT16H ORAI1 GRB2 CAT PET100 DDX5 SRGN RPAP3 TIMP2 VDAC1 MT-ND4 H2AZ2 TM9SF2 FCGR1A PSENEN H2AZ1 SLC1A3 FMNL1 MLXIPL PRMT1 MT-ND1 VCP TSC22D3 RPS4X MKNK1 APRT KTN1 CALM2 SLC16A3 METAP2 FMNL3 MT-ND4L SMYD3 EIF1 RBM8A CNBP CITED2 NASP FEZ2 PUF60 DDX39B EMC3 CDKN1A DUSP1 RPS16 NUB1 ITGB1 CCND1 ATP5F1E PSME2 ARHGDIB EIF2S3 CD53 MYL12B PKM USP8 HMGN2 PROCR PJA2 SIRAL2 SELENOP RPL22 TRIR RPS23 UBL5 NCOA4 ATP5ME ATP5F1C CD33 SAP18 NDUFS6 SRRM1 VMP1 APPL1 NME1 NFE2L2 TMIGD2 RAP2C IFNGR1 TERF2IP GATAD1 ZNF638 G6PC3 EPRS1 GNB2 HADHA SERF2 SEC61B BUD31 ARPC2 SMAP1 CD59 TCEAL4 CDC37 SLC3A2 VKORC1 PSMA7 METTL9 TMBIM6 BID HLA-DQA1 RPL11 ENO1 PTGES3 HPF1 REEP3 HPGDS MATR3 HSD17B11 TRMT112 LRPAP1 PDXK MEF2A WAS CDC5L PSMC3 ABR BSG CD63 DENND3 RPL18A USP15 PARP1 NECTIN2 JAG1 NAV3 MT-ATP8 SELENOS RPS5 SRSF2 KRT10 SLIRP ITM2C YWHAH SLC8A1 TMEM50A SF3B1 PPP1R14B RBPJ TECR CWC15 TUT4 DOCK2 CCT4 CANX ARPC5 POLR2G UQCRFS1 SNRPD3 SLC29A3 MDH2 CCT2 KHDRBS1 TMEM59 LAP3 TLR4 EIF5B MED4 YWHAB RPS3 PSME1 GIMAP7 OST4 SCAMP2 OSTC TPT1 NRIP1 COPZ1 POMP SLC11A2 UTY TMEM14C BOD1L1 ELK3 LST1 TMEM179B GAL3ST4 SUSD3 LHFPL2 SSB ANP32A CFDP1 CDK2AP2 FOLR2 POU2F2 MTDH PHACTR1 SGK1 RPL36 FCHSD2 PSMB5 SH3GLB1 PRRC2C ATF7IP2 SNX2 SRSF9 ARL5A MT-ND2 FOSB PPM1G SLC39A3 CHMP5 RPL37A RPS4Y1 STOM TXNIP MRC2 CALU ARF4 BCAP29 RPL3 PLEKHO1 DEK RGS1 VSIR RABAC1 COX8A CISD2 TMSB10 NDUFB4 CCT5 TKT SFT2D2 HNRNPA0 EIF2S2 CCAR1 SSBP1 CCL4L2 PPIB GPBAR1 EAPP SERPINF1 RAB11A U2AF1 TMEM14B RPL5 HBB MPDU1 RPL37 MT-CO1 BCLAF1 TSPAN3 VPS35 PFN1 UFC1 TMOD3 COX6A1 SPCS3 SERPING1 DDX1 FCER1G HNRNPAB FYTTD1 XBP1 CLEC7A MT-CYB LDHB MORC3 ALDOA C6orf89 SMAP2 LGALS1 MBOAT7 LARS1 LMO4 TPM1 EIF3D PTMA PAIP2 DECR1 RPL8 HSP90B1 MSN CYTL1 HEXA ERP44 PA2G4 HLA-C TMEM119 DUSP6 CHCHD2 EIF1AX SIGLEC10 GADD45GIP1 BTF3 TMX1 DNTTIP2 ANKRD10 CCDC88B PSMB6 AP2S1 PSMB1 ZFX LTV1 ALOX5AP H3-3B NAGA PARK7 ZNF7 HNRNPM PSMD8 NDUFS5 TPI1 PRDX6 NINJ1 DDX18 RHBDF2 EIF4A2 USP11 SRP14 ZNF644 FAU ATM BTG2 PCMT1 PRPF38B AIF1 CYBB PHF14 MT-CO3 IRF7 IGSF21 NDUFC2 SLC25A6 DDAH2 RPLP1 NDFIP1 LY6E KIF2A SLC7A7 ST6GAL1 DDX46 CNPY3 TMEM147 HNRNPDL USP16 CHORDC1 CD37 PRDX1 NAP1L1 C1QC RGS10 STAB1 EEF1A1 BCAP31 SUMO2 SMC3 RPL7A COX7C NOP10 NIFK RPS12 MT-ND3 IFIT3 HADH SDHC NDUFA2 RNF167 EEA1 RGS19 CD2AP RICTOR TUFM CX3CR1 RPS21 NCF1 CAPZB GPATCH11 IFI35 CLTA TFAM SMC1A SSR3 FKBP2 ENG RPS8 TMX2 WDR11 MEF2C PLSCR1 RHOA SLC11A1 PPIL4 RAMP1 CKAP2 XRCC5 SPECC1 MFAP1 ARLN GPX4 PELI1 EDN1 IL3RA ZDBF2 YIF1A ATP5F1B APOC2 LAPTM5 DDX21 EMC7 RSRC2 ARHGAP12 PLD4 RTF1 TTC1 FPR1 PSMB2 USP53 NME4 CCT6A ELOVL1 CTSC GIMAP4 NCOR1 EZR PPT1 SPI1 NCF4 PTPRE POLD4 PRKX AK2 IFRD1 PSMD12 RRBP1 SFT2D1 RAN SH3BGRL3 CACYBP PLXDC1 RPL28 OSTF1 RPLP0 CTSZ CD14 IMP3 HNRNPA2B1 PPIG TLR10 PGM2 C12orf75 ACIN1 ECH1 DNASE2 SLC31A2 PSMC4 HSPA8 TLN1 PRKCA COX7A2 YIPF3 DAB2 XRN2 BRI3 IDH3G IFIT1 RPN2 ACY3 PSMD1 GSTP1 NBL1 NRDC RACK1 TMEM123 FRMD4B S100A8 MINDY2 SNX5 RNF181 RTF2 RAP1A PLK3 CBX3 WBP4 OCIAD1 TMEM258 DDOST CENPC FCGBP IDS OAZ1 ABCG2 IER5L RAB2A FYB1 C11orf58 NUDT14 TMEM176A SYS1 MT-CO2 FAM149A PPP1CA RAB10 CSF1R PPP1R12A RPL27 YY1 RRAGA MGST2 ATRAID IFI30 RPS24 MT-ATP6 ALG3 NAA38 TNFRSF13C RBM39 C1orf162 CKLF TMED2 NDUFS3 RPL4 MRPL17 CYBA FCGR3A HSPA4 UBE2I RSBN1L RPS2 EIF3J TARS1 UPF2 PYURF PPP1R15A CBX1 SNW1 HSP90AA1 SLC25A3 RAB31 TSG101 CYFIP1 TUBA1B APEX1 FAM114A1 NOL7 HSBP1 CALHM6 SF3B4 PMP22 AKAP9 P2RY13 PTGS1 COX5A ANOS1 ASAH1 STMN1 PRAM1 BIN2 CCR1 RASAL3 HSPA5 CTSF PSAP DNMT1 ANXA5 MS4A6A DYNLL1 PCBP1 BZW1 DNAJC10 NUCKS1 RPSA EIF3F CCDC47 UQCRQ RPS26 HSPD1 MCOLN1 CEBPZ PEPD SOCS6 EMP3 ARF1 NUCLEOLIN CRELD2 UBAC1 PSIP1 SUGT1 FCGRT RPL41 SF3B2 HNRNPC NOP58 SRSF4 MX1 EPSTI1 KCNQ3 SCAND1 CCDC88A ABI3 BRK1 DYNLRB1 TMEM230 VASH1 IER2 UBE2E3 JTB TYMP LITAF ZNF22 FSCN1 NACA PPIA CCL4L1 STAG2 LAPTM4A PABPC4 ADAP2 ARSA MS4A4A SPCS1 SSR4 PAK2 SMDT1 GLIPR1 CPQ HCK SAMHD1 MIER1 ITGB7 TLE4 ABI2 EIF2AK2 NEDD8 UQCR10 PLTP CCT8 UBB RGS18 PTAFR AFDN ADGRG1 SDF2L1 CCL4 ANP32B ADRB2 MYO9B IGSF6 PDIA6 ATP6V0E1 SEC11C REEP5 DNAJA1 PTPN6 COPS6 RBM25 RAB32 SNX17 PDIA4 TOR2A SNRPC GSTT1 NMRK1 NME3 KLF6 SMS MLEC DPP7 YWHAE LAIR1 LPP C1QB CTTNBP2 RANBP1 RPS25 HNRNPH2 RABEP1 RPL10A GSN HLA-DRA RAB1A PRP4K NDRG2 DRAP1 ARHGAP22 SEC63 KRTCAP2 TGFBR1 PFDN2 TPM3 LYSMD2 VPS28 CKB CRYBB1 CACNB4 LPIN2 ILF2 GNAS MS4A7 EFHD2 FABP5 UBE2N IER3 PLEK TWF2 CWF19L2 FTL CPNE1 AP1S2 RASGEF1C JUN IDH2 PIGT RGS12 IKBIP ACBD3 WASF2 SNX3 IL17RA PSMD4 TIPE2 PTPRC DOCK4 SMARCA5 DHRS9 DNAJB6 SSBP2 FTH1 APLP2 SNRPG WSB1 CTSA BANF1 AKR1B1 UBXN4 RPL23A FUCA2 DYNC1I2 GNL3 BDP1 P4HB SNRPB2 HLTF ZFR MAGED2 PRCP TMEM106A EMC4 NDUFB7 UNC50 RPS9 SNRPD1 ATP5F1A HM13 JAK1 AOAH NPL XAF1 PIH1D1 RPS19 TESC PDGFA RPS29 AHSA1 M6PR CCL2 COPB2 RAB8A FKBP3 SCIMP TUSC1 COPB1 CGAS APOE MBD4 SOD1 NOP56 TBXAS1 SRSF3 RPS18 CORO1A ZNF331 SMARCB1 RNF130 RTN3 GSTM3 GNAI2 TLE3 LAMP2 MRPL57 SLC39A10 EGFL7 CMTM7 MIA3 RPL6 HNRNPR PCSK7 RPL13 MRPL51 MYL6 ATP5MC3 LY86 OLR1 ALG5 SLC40A1 BAX MICOS10 CCT3 CD81 RPL35A CHMP2A CXCR4 DUSP23 LCP1 CST3 TGFB1 SPNS3 NDUFB11 ZC3H15 CFL1 SRSF10 P4HA1 ID2 TCEA1 RSL1D1 PYCARD H3-3A SELPLG RPL39 BASP1 HVCN1 MGST3 CIRSR PDCD6 USP6NL NUCB2 RTCB LARP7 OAS1 NCKAP5 MPHOSPH8 RPL15 YBX1 RPS14 SLC25A5 DNAJC3 COX5B SUB1 PDGFB TMED9 C1D TREM2 STIP1 HLA-DPA1 RAD21 ATP5IF1 TMED10 RPS6 MRPS18B HS3ST1 GYPC HNMT HHEX RB1 RBX1 ITM2B PGK1 PILRA NCK2 LYL1 SSR1 BATF3 SON FOS RPL24 FGL2 UBXN1 PPP4C TMCO1 RAB5C S100A13 PSMD7 TAX1BP1 PAG1 ITGB2 DUT PLA2G7 TMEM176B PRPF40A RSRP1 EIF4A3 LMAN2 SRSF5 RFC1 HNRNPK IFITM3 C1QA HLA-DMB ADISSP MGAT4A IL13RA1 CH25H RPL26 LYN LGALS3BP ANAPC11 TMEM39B ACTR2 CD99 TPM4 ALDH2 MDM2 STING1 REST PLAT COQ2 LPAR6 ILF3 PGAM1 PLXDC2 IFI16 GRN HNRNPH3 RPS15 RIN2 LYST IK ARL6IP5 KLF3 ORAI3 TOP1 SH3BGRL CSF2RA TUBA1A TMA7 MESD TALDO1 RAC1 CXCL10 MDH1 DNAJC8 EIF6 ZFP36L2 TAF7 FXR1 NIBAN1 MCL1 HSP90AB1
